Paper: PMC11513719
Gene lists read by software from the paper's tables and supplementary files (Rummagene). Names were converted to human gene symbols, whatever the organism studied; row order is not kept.

Column: 12185_2024_3853_MOESM2_ESM.xlsx-Table_S2-Gene
Genes (807): ABCC4, ABCE1, ACAT2, ACLY, ACOT7, ACTB, ADGRG6, AKR7A2, ALYREF, ANKRD28, ANLN, ANP32A, ANP32B, ANP32E, APLP2, APOC1, ARHGAP11A, ARHGAP19, ARHGDIA, ARID1B, ARID5B, ARL6IP1, ARPC1A, ARRDC2, ASAH1, ASF1B, ASPM, ATAD2, ATAD5, ATP5F1B, ATP5MC1, ATP5MC3, ATP5MF, ATP5MJ, AURKA, AURKAIP1, AURKB, AVP, B2M, BAALC, BANF1, BAZ1B, BCL11A, BCL2L12, BCLAF1, BIRC5, BLM, BLVRB, BMP2K, BNIP3L, BRCA1, BRCA2, BRD8, BRIP1, BST2, BTG1, BUB1, BUB1B, BUB3, BUD31, C1QBP, C1QTNF4, C21orf58, CACYBP, CALM1, CALM2, CALM3, CALR, CARHSP1, CASP8AP2, CBX3, CBX5, CCAR1, CCDC167, CCDC18, CCDC28B, CCDC34, CCDC85B, CCDC88A, CCNA2, CCNB1, CCNB2, CCND2, CCNF, CCT2, CCT5, CCT6A, CD109, CD34, CD37, CD48, CD52, CD74, CD82, CD84, CDC20, CDC25B, CDC27, CDC45, CDC6, CDCA2, CDCA3, CDCA5, CDCA7, CDCA8, CDK1, CDK4, CDK5RAP2, CDKN1C, CDKN3, CDT1, CELF2, CENPA, CENPE, CENPF, CENPH, CENPK, CENPM, CENPN, CENPS, CENPU, CENPV, CENPW, CENPX, CEP152, CEP55, CEP70, CEP78, CFL1, CHAF1A, CHCHD2, CHCHD3, CHD2, CHD4, CHEK1, CHST12, CIP2A, CISD2, CIT, CITED2, CKAP2, CKAP2L, CKAP5, CKB, CKS1B, CKS2, CLEC2B, CLSPN, CMSS1, CNRIP1, CNTRL, COMMD6, COPS3, COTL1, COX8A, CPA3, CPAP, CREBRF, CRHBP, CSE1L, CSF2RB, CST3, CTNNAL1, CTNNBL1, CTSS, CTTNBP2, CYBA, CYC1, CYCS, CYP1B1, CYP51A1, CYTL1, DAD1, DBF4, DBI, DCAF7, DCP2, DCTN3, DCTPP1, DDAH2, DDB2, DDX21, DDX39A, DDX46, DEK, DEPDC1, DEPDC1B, DGKE, DHFR, DHX9, DIAPH3, DKC1, DLGAP5, DNAJA1, DNAJC9, DNMT1, DSCC1, DSN1, DTD1, DTL, DTYMK, DUT, DYNC2I2, DYNLL1, E2F1, EBNA1BP2, EBP, ECT2, EEF1E1, EGFL7, EIF1AX, EIF2S1, EIF3A, EIF3E, EIF4A1, EIF4A2, EIF4EBP1, EIF4G1, EIF4G2, EIF5A, EIF5B, ELK3, ELMO1, EMC9, EMP3, ENO1, ENSA, ENY2, ERH, ESCO2, ETS2, EVI2B, EXOSC8, EXOSC9, EZH2, FABP5, FADS1, FADS2, FAM111A, FAM111B, FAM117A, FAM178B, FANCD2, FANCI, FBXO5, FBXO7, FCER1A, FDPS, FEN1, FH, FKBP4, FKBP5, FLT3, FOXM1, FUS, G2E3, GALNT1, GAPDH, GAPT, GAS2L3, GATA1, GATA2, GBP4, GCSH, GGCT, GGH, GINS2, GLIPR1, GLO1, GLRX5, GLUL, GMNN, GMPS, GNB2, GNG11, GP1BB, GPR146, GPSM2, GSPT1, GSTP1, GTF3A, GTF3C6, GTPBP4, GTSE1, GUCY1A1, H1-0, H1-1, H1-10, H1-2, H1-3, H1-4, H1-5, H2AC20, H2AC6, H2AX, H2AZ1, H2AZ2, H4C3, HAT1, HBB, HBD, HBS1L, HDAC2, HDC, HDGF, HELLS, HEMGN, HIRIP3, HJURP, HLA-A, HLA-B, HLA-DPA1, HLA-DPB1, HLA-DQB1, HLA-DRA, HLA-DRB1, HLA-E, HLF, HLTF, HMGA1, HMGB1, HMGB2, HMGB3, HMGCR, HMGCS1, HMGN1, HMGN2, HMGN3, HMMR, HNRNPA0, HNRNPA1, HNRNPA2B1, HNRNPA3, HNRNPAB, HNRNPC, HNRNPD, HNRNPDL, HNRNPF, HNRNPH3, HNRNPK, HNRNPM, HNRNPR, HNRNPU, HNRNPUL2, HOPX, HOXA9, HP1BP3, HPGDS, HPRT1, HSD17B11, HSP90AA1, HSP90AB1, HSP90B1, HSPA1A, HSPA5, HSPA8, HSPA9, HSPD1, HSPE1, HSPH1, IARS1, ICAM3, IDH2, IDS, IFITM2, IFT25, IGBP1, IGLL1, IKZF2, IL18, IL1B, ILF2, INCENP, IPO5, IQGAP1, IRF1, ISCU, ITGA2B, ITGA4, ITGAE, ITGB1BP1, ITM2B, JAML, JPT1, KCNH2, KDM5B, KHDRBS1, KIAA0586, KIF11, KIF14, KIF15, KIF18A, KIF20A, KIF20B, KIF22, KIF23, KIF2C, KIF4A, KIF5B, KIFC1, KLF1, KLHL24, KNL1, KNSTRN, KNTC1, KPNA2, KPNB1, LAPTM5, LARS1, LBR, LDHA, LEPROT, LGALS1, LIG1, LIMS1, LMNA, LMNB1, LMO4, LPIN1, LRBA, LRRC59, LSM3, LSM4, LSM5, LUC7L2, LYAR, LYL1, MAD2L1, MAGOHB, MAN1A1, MAP4K4, MARCKS, MARCKSL1, MAZ, MCM10, MCM2, MCM3, MCM4, MCM5, MCM6, MCM7, MGST1, MICOS10, MIF, MINPP1, MIS18BP1, MKI67, MLLT3, MMS22L, MND1, MORF4L2, MPC2, MPO, MPP1, MRPL11, MRPL12, MRPL14, MRPL3, MRPL37, MRPL41, MRPL51, MRPS15, MRPS26, MRPS34, MRTO4, MSH2, MSH6, MSI2, MSRB3, MTCH2, MTHFD1, MTHFD2, MTSS1, MXD3, MYB, MYBL2, MYC, MYCN, MYEF2, MYH10, MZB1, MZT1, MZT2B, N4BP2L2, NAA38, NACA, NAE1, NAP1L1, NASP, NCAPD2, NCAPD3, NCAPG, NCAPG2, NCAPH, NDC80, NDUFAB1, NDUFAF8, NDUFB2, NDUFB6, NDUFS5, NDUFS6, NEK2, NHP2, NIFK, NME1, NME4, NOG, NOLC1, NONO, NOP10, NOP53, NOP56, NPC2, NPR3, NPW, NRGN, NRIP1, NSD2, NT5DC2, NUCB2, NUCKS1, NUCLEOLIN, NUDC, NUDCD2, NUDT1, NUF2, NUSAP1, ODC1, ORC6, P4HB, PA2G4, PABPC4, PAICS, PALM2AKAP2, PARK7, PARPBP, PBX1, PCLAF, PCMTD1, PCNA, PDCD4, PDCD5, PDIA3, PDIA6, PDLIM1, PDZD8, PFDN2, PFN1, PGAM1, PGK1, PGP, PHF19, PHGDH, PIF1, PIMREG, PIN1, PKIG, PKM, PKMYT1, PLAC8, PLEK, PLIN3, PLK1, PLXNC1, PNISR, PNN, PNRC1, PNRC2, POLD2, POLD3, POLD4, POLQ, POLR2F, POLR3K, POP7, PPIA, PPIF, PPM1G, PPP1CC, PPP1R14B, PPP3R1, PRC1, PRDX1, PRDX2, PRDX4, PRELID1, PRIM1, PRKACB, PRKAR2B, PRKDC, PRMT1, PROM1, PRR11, PSIP1, PSMA7, PSMB2, PSMC3, PSMC5, PSMD1, PSMD2, PSMD7, PSMD8, PSME2, PSMG1, PSRC1, PTGES3, PTMA, PTMS, PTPRC, PTTG1, RAB13, RAB37, RABL6, RACGAP1, RACK1, RAD21, RAD51, RAD51AP1, RAN, RANBP1, RANGAP1, RBBP7, RBBP8, RBM17, RBMX, RBPMS, RCSD1, RFC1, RFC2, RFC4, RGS10, RHEX, RIF1, RMI2, RPA3, RPL13, RPL30, RPL34, RPL35A, RPL37, RPL39, RPN1, RPS12, RPS15A, RPS17, RPS24, RPS27, RPS28, RRM1, RRM2, RRS1, RSRP1, RTKN2, RUVBL1, S100A11, S100A4, S100A6, SAC3D1, SAMSN1, SAT2, SCD, SCLT1, SDF2L1, SELL, SERBP1, SERPINB1, SESN3, SET, SFPQ, SGO1, SGO2, SHCBP1, SIVA1, SKA2, SKA3, SLBP, SLC25A37, SLC25A5, SLC27A2, SLC40A1, SLIRP, SMARCA5, SMC1A, SMC2, SMC3, SMC4, SMIM24, SMS, SNRNP25, SNRPA1, SNRPB, SNRPD1, SNRPD3, SNRPE, SNRPF, SNRPG, SOCS2, SORL1, SOS1, SOX4, SPAG5, SPC24, SPC25, SPDL1, SPINK2, SPTBN1, SQLE, SRGN, SRM, SRRT, SRSF10, SRSF2, SRSF3, SRSF7, SSBP2, SSRP1, STIP1, STMN1, STOML2, STXBP5, SUPT16H, SUZ12, SYNCRIP, TACC3, TAGLN2, TAOK3, TCF4, TCP1, TESC, TESPA1, TFDP1, TFPI, TFR2, TFRC, TIMELESS, TIMM10, TIMP3, TIPARP, TK1, TMA7, TMEM106C, TMEM97, TMPO, TNFAIP8, TNRC6B, TOMM40, TOMM5, TOP2A, TPI1, TPT1, TPX2, TRA2B, TRIM22, TRIM28, TRIM59, TROAP, TTF2, TTK, TUBA1A, TUBA1B, TUBA1C, TUBB, TUBB4B, TUBB6, TXN, TXNL4A, TYMS, UBA2, UBALD2, UBB, UBE2C, UBE2I, UBE2M, UBE2S, UBE2T, UHRF1, UNG, UQCR10, UQCRQ, UROD, USP1, VAMP2, VDAC1, VDAC3, VIM, VRK1, WDHD1, WDR76, WSB1, XBP1, XPO1, XRCC2, XRCC5, XRCC6, YARS1, YBX1, YBX3, YEATS4, YPEL3, YWHAQ, ZBTB16, ZBTB20, ZEB2, ZFP36L2, ZKSCAN1, ZMYND8, ZWINT

Column: 12185_2024_3853_MOESM2_ESM.xlsx-Table_S2-cluster
Genes (5): C2, C3, C4A, C5, C6

Column: 12185_2024_3853_MOESM2_ESM.xlsx-Table_S3-Gene
Genes (528): ABCE1, ACAT2, ACTB, ACTG1, ACTR3, ADSL, AHCY, AHR, AKR1A1, AKR1C3, AKR7A2, ALDH1A1, ALDH9A1, ALYREF, ANP32A, ANP32B, AP2S1, APEX1, APRT, ARHGDIB, ARL2, ARL4C, ARL6IP4, ARPC1B, ARPC2, ATIC, ATP5F1A, ATP5F1B, ATP5F1C, ATP5F1D, ATP5F1E, ATP5MC1, ATP5MC3, ATP5PB, AVP, BEX3, BRK1, BZW2, C19orf53, C1QBP, CALM1, CALM3, CALR, CAMLG, CANX, CAPZB, CAT, CCDC85B, CCNG1, CCNI, CCT2, CCT3, CCT4, CCT5, CCT6A, CCT7, CCT8, CD109, CD34, CD48, CDK4, CDKN1C, CDT1, CENPF, CFH, CFL1, CHCHD2, CHD4, CIRBP, CLIC1, CLNS1A, CLTA, CMPK2, COMMD6, COPE, COPS3, CORO1A, COX4I1, COX5A, COX6C, COX7B, COX7C, COXFA4, CPA3, CPNE1, CPNE3, CSDE1, CST3, CXorf38, CYP1B1, DDOST, DDX39B, DDX5, DECR1, DEK, DHX9, DNAJC7, DTD1, DUT, EBNA1BP2, ECH1, EEF1A1, EEF1B2, EEF1D, EEF1G, EGR1, EI24, EIF1, EIF3A, EIF3D, EIF3I, EIF3K, EIF3L, EIF4A1, EIF4A2, EIF4B, EIF5, EIF5A, ENO1, ENSA, ENY2, EPRS1, ERH, ETFA, FABP5, FAM117A, FAU, FBL, FDPS, FH, FIBP, FKBP11, FKBP3, FTL, GADD45GIP1, GALNT2, GAPDH, GCSH, GDI2, GGCT, GHITM, GLIPR1, GLRX, GLRX3, GNAI2, GNAS, GNG11, GP1BB, GSTK1, GSTO1, GSTP1, GSTZ1, GTF2A2, GTF3A, GTF3C6, GUK1, H1-3, H2AC6, H2AZ1, H4C3, HAUS4, HBD, HDLBP, HEBP2, HLA-DPA1, HLA-DPB1, HLA-DRA, HLA-DRB1, HLF, HMGA1, HMGN2, HNRNPA1, HNRNPA1L3, HNRNPA2B1, HNRNPA3, HNRNPC, HNRNPD, HNRNPDL, HNRNPF, HNRNPM, HNRNPR, HNRNPU, HOXA9, HPF1, HPRT1, HSP90AA1, HSP90AB1, HSP90B1, HSPA4, HSPA8, HSPA9, HSPB1, HSPD1, HSPE1, ICAM3, IDH2, IDH3B, IFITM2, IGLL1, IKZF2, ILF2, ILF3, IMMT, IMPDH2, IQGAP2, ITM2C, JAGN1, JAML, KHDRBS1, KPNB1, LAPTM4B, LCP1, LDHA, LDHB, LMO4, LSM2, LSM4, LTA4H, LTAP1, LUC7L2, LYRM4, MACROH2A1, MAGED2, MAP1A, MAP2K2, MCM4, MDH1, MDH2, MDK, MGST2, MIF, MLLT3, MPG, MRPL11, MRPL12, MRPL15, MRPL21, MRPL3, MRPL37, MRPL45, MRPL51, MRPL9, MRPS15, MRPS24, MRPS35, MRPS9, MRTO4, MSN, MT-ATP6, MT-CO1, MT-CO2, MT-CO3, MT-ND2, MT-ND3, MT-ND4, MT-ND4L, MT-ND5, MTCH2, MYC, MYL6, MZB1, NAP1L1, NASP, NDUFA10, NDUFA12, NDUFAB1, NDUFB10, NDUFB11, NDUFB8, NDUFC2, NDUFS2, NDUFS3, NDUFS5, NDUFS8, NDUFV1, NDUFV2, NHP2, NME1, NME2, NME4, NOB1, NOG, NONO, NPDC1, NPM1, NPW, NRDC, NRIP1, NUCKS1, NUCLEOLIN, NUDC, OAZ1, ODC1, OLA1, OSTC, P4HB, PA2G4, PABPC4, PAICS, PARK7, PARP1, PCBD1, PCLAF, PDCD5, PDCD6, PEBP1, PFN1, PGK1, PGLS, PHB1, PHB2, PHGDH, PHPT1, PIM1, PKM, PNRC1, POLD4, POLR1D, POLR2J3, PPA1, PPDPF, PPIA, PPIB, PPM1G, PPP1CA, PPP1CC, PPP1R14B, PRDX1, PRDX6, PRELID1, PRIM1, PRKDC, PRMT1, PSMA2, PSMA3, PSMA6, PSMA7, PSMB1, PSMB2, PSMB3, PSMB4, PSMB5, PSMB6, PSMB7, PSMB8, PSMC3, PSMC5, PSMD4, PSMD8, PSME2, PSMG1, PSMG2, PTGES3, PTMA, PTMS, RAB37, RAC1, RAD50, RALA, RAN, RANBP1, RBM3, RBMX, RFC1, RHEX, RHOA, RPL10A, RPL12, RPL13, RPL13A, RPL15, RPL17, RPL18A, RPL21, RPL22L1, RPL23, RPL26L1, RPL27A, RPL29, RPL3, RPL30, RPL31, RPL34, RPL35, RPL35A, RPL36, RPL36A, RPL37, RPL37A, RPL38, RPL39, RPL4, RPL41, RPL5, RPL6, RPL7, RPL7A, RPL8, RPLP0, RPLP1, RPS10, RPS15A, RPS16, RPS17, RPS18, RPS19, RPS19BP1, RPS2, RPS20, RPS21, RPS26, RPS27, RPS28, RPS29, RPS3, RPS3A, RPS4X, RPS4Y1, RPS5, RPS6, RPS7, RPS8, RPS9, RPSA, RRP1B, RTN3, RTN4, RWDD1, S100A11, S100A4, SAMSN1, SDHC, SEC61B, SELENOH, SELENOW, SEPTIN7, SERBP1, SERF2, SET, SF3A3, SF3B2, SF3B5, SFPQ, SLC25A3, SLC25A39, SLC25A5, SLC25A6, SLC40A1, SMS, SND1, SNRPA, SNRPB, SNRPC, SNRPD1, SNRPE, SNRPF, SNU13, SOCS2, SOS1, SOX4, SPCS1, SRM, SRP14, SRP72, SRSF3, SRSF9, SSB, SSBP1, SSR3, SSR4, SSRP1, STMN1, STOML2, STRAP, SUB1, SUMO2, TADA3, TALDO1, TBCA, TCP1, TFRC, THG1L, THOC7, TIMP1, TIPARP, TKT, TMEM14B, TMEM97, TMSB4X, TOMM22, TOMM6, TOMM7, TPI1, TPR, TPSAB1, TPT1, TRAPPC6A, TRIM28, TRIR, TUBA1B, TUBA1C, TUBB, TUFM, TXN, TXN2, TXNL1, TYMS, TZMP1, UBA2, UBB, UBC, UBE2D3, UBE2L3, UBE2N, UCP2, UQCRFS1, VDAC1, VDAC3, VIM, XBP1, XPO1, XRCC5, XRCC6, XRN2, YBX1, YWHAB, ZC3H15, ZFP36L2
